Paper: PMC11354154
Gene lists read by software from the paper's tables and supplementary files (Rummagene). Names were converted to human gene symbols, whatever the organism studied; row order is not kept.

Column: foods-13-02591.nxml-Table_A1-Sensor
Genes (15): PSMD1, RPS13, RPS15, RPS16, RPS17, RPS18, RPS19, RPS20, RPS21, RPS23, RPS24, RPS25, RPS26, RPS27, RPS5
